Paper: PMC6579647
Source: Rummagene, which extracts columns of genes from supplementary tables. Genes are given as human symbols even where the study used another organism, and not in the table's order.

Column: v1.xml-Table_1-Gene
Genes (5): HNRNPH1, WDR77, ERCC8, PRMT5, RIOK1
